Paper: PMC10750427
Gene lists read by software from the paper's tables and supplementary files (Rummagene). Names were converted to human gene symbols, whatever the organism studied; row order is not kept.

Column: NIHMS1932299-supplement-2.xlsx-Table_S9-Unnamed_1
Caption: examined differential expression across pairwise comparisons of the three clinical diagnostic groups (Fig. 2C–D, **Table S1**)
Genes (27): AMPD2, APOD, APOE, C1QA, CLU, FBXO2, FCER1G, GFAP, IGFBP5, MLF2, NDUFA10, NDUFA6, NDUFA7, NDUFS6, NDUFV1, PLXNB1, PTK2B, PVALB, SLC6A12, SNAP25, SPP1, STX1A, SYN3, SYT12, SYT2, TPRG1L, VGF
